Paper: PMC12808636
Source: Rummagene, which extracts columns of genes from supplementary tables. Genes are given as human symbols even where the study used another organism, and not in the table's order.

Column: 41598_2025_31836_MOESM2_ESM.xlsx-S2-MR-BMI-Unnamed_2
Genes (388): TF, CADM1, CD209, APOL1, PLG, KLK6, CPNE1, ARRB1, PLCG1, PGM1, F7, KYNU, CD109, CD33, GP6, TRIM3, FABP1, MMP7, CD14, CCS, IL16, SERPINF2, IL7R, WIF1, NRP1, CSTB, SIGLEC9, MMRN2, PRKCA, CPN1, ESAM, CHI3L1, PI16, LYZ, MSMP, IL22, APOE, TCEA2, IL6ST, CCL15, EPHB2, CCL14, MAPKAPK2, VNN1, FGB, F13A1, CCL3, SPARCL1, NECTIN4, IBSP, CFHR3, SERPINA6, IL1RAP, HGF, DPT, FER, KLK11, PECR, MMP12, ANXA2, LGALS3, PTPRS, CTSB, ITIH4, ENTPD5, KLC1, CA6, KLK7, CD160, GCKR, MGAT1, C1R, IGFBP3, A1BG, MIF, DAPK2, CHST4, STAT3, CFHR5, COLEC11, TNFRSF11B, FCER2, APCS, INSL5, DUT, HP, PSME1, QSOX1, ACP1, SAR1A, SBDS, DNPH1, NCR3, EDAR, LCN1, MCF2L, C8G, CFH, ADH1A, NAAA, ECH1, RAB31, GDF15, BIN1, REN, MXRA8, F5, ESD, RARRES2, FCGR3B, A2M, CSF1, ASAH2, FUT3, CST3, AHSG, RAB21, S100A12, TNFRSF1B, ITIH3, CHIT1, THBS2, HGFAC, IL18RAP, PPIE, ADAMTS5, NPPA, PCYOX1, TNFSF11, SIGLEC14, SUMO3, MCEE, CCL18, TNFAIP6, XRCC4, BST1, CCL4, CD55, CHGB, ADAMTS13, IL15RA, VAV1, FGF2, TLE5, TFPI, ADH1B, ICOSLG, HBG1, TGFBI, SCO2, MASP2, CAT, CDON, CNDP1, APOC1, CNPY3, ESM1, TSSC4, GPC5, SPINT2, IGFBP4, NPPB, MFGE8, CPB2, PDCD1LG2, TNFRSF1A, ADGRE2, SDF2, KLKB1, CLMP, EGF, CXCL16, ULK3, CASP3, MPO, SF3B4, RGS18, SERPINA10, FAS, HAVCR2, ANXA1, THYN1, METAP1, LZIC, CCL7, TEK, OMG, LILRB2, FKBP2, IGF2R, ETFA, CLINT1, FCN1, SLAMF7, CST2, HPX, MMP3, MIA, ENG, GPNMB, PLXNC1, FN1, C3, IGFBP1, RNASE3, TNFSF10, PI3, IGFBP5, TNC, F2, CXCL6, SAA1, RELT, PDK1, PPID, CTSD, CCL28, RBP1, CHRD, SMAD1, CCL8, LY9, DPY30, SERPINA3, TNFRSF10B, WFIKKN2, PAPPA, MBL2, FOXO3, TGM4, CA13, SEMA3E, GP1BA, RRM1, CX3CL1, RAB1A, NAGK, SHBG, SCARF1, IL1RN, NDE1, CCL17, PLAUR, MICB, KDR, AP2A2, GNLY, F11, NUDT5, PCSK7, FCRL6, APOB, LEP, PDE5A, IL17RA, SPON1, FLII, CRIPTO, DLL4, KLRB1, FRZB, PON3, CFB, IL23R, CCL20, CNP, CCL4L1, PTGR3, FABP4, KIR2DL4, MYZAP, CTSL, RET, FGL1, GFRA2, IL17RB, CRP, DSCAM, IL12RB1, GALP, PCSK2, CXCL1, SELL, AZGP1, AGT, TIGIT, LILRB1, ITPKA, TNFSF14, FCN3, IL5RA, DKK3, VTN, KNG1, MMP10, PROC, CCL3L1, RAB6B, DBNL, TMEM9, KITLG, NOTCH1, TTL, CFI, IL18, NMT2, SERPING1, GLRX3, TBCB, GATM, PTX3, CCL5, GFER, IL27, PTGES2, SELP, CST7, PATE4, GGPS1, CPN2, HAVCR1, LDHA, HRG, CNTN5, FETUB, SELE, IL17RD, PLA2G2A, EPHA1, SIGLEC6, HHIP, FCGBP, RETN, MARK3, IL6R, CCL16, PEPD, SMPDL3A, AFM, LPA, GPLD1, PDGFRB, IL18R1, IL36R, ICAM1, IGFBP7, ATRN, SERPINA1, FCRL3, STIM1, ECM1, AGRP, KLK12, IL33R, CTBS, CST1, CCL23, ICAM5, ARSB, MAX, CINP, NEK7, OVCA2, AKR1A1, CXCL11, ANG, PCNP, MANF, CXCL5, TIMP3, ERAP1, RIPK2, KLRK1, FCN2, LEPR, PPA1, MST1, C7, CST5, TNFSF15, CNTN2, CTSS, FGA, SIRPG, PKP2, CCM2, CD40, SERPINA4

Column: 41598_2025_31836_MOESM2_ESM.xlsx-S11-GeneMania-Supplementary_Table_11_Results_of_GeneMANIA_for_physical_interaction_1_function_2_and_involving_pathway_3
Genes (17): CCND3, CNBP, GSK3B, TGFBR3, TGFBR1, TGFB3, ACVRL1, CD36, RBP4, EPB41L3, LIPE, TGFBR2, ITGA5, BMP7, PPARG, CADM3, FABP3

Column: 41598_2025_31836_MOESM2_ESM.xlsx-S11-GeneMania-Unnamed_1
Genes (19): CCND3, GSK3B, CNBP, TGFB3, EPB41L3, ENG, CD36, PPARG, TGFBR1, FABP4, CADM3, NECTIN3, ACVRL1, CRTAM, TGFBR3, LIPE, TGFBR2, CADM1, FABP3

Column: 41598_2025_31836_MOESM2_ESM.xlsx-S11-GeneMania-Unnamed_11
Genes (23): FABP4, FABP3, TGFBR3, CNBP, BMP7, PPARG, CADM3, RBP4, GSK3B, EPB41L3, ITGA5, LRG1, TGFBR2, CRTAM, CCND3, LIPE, TGFB3, CADM1, ENG, CD36, TGFBR1, ACVRL1, NECTIN3
